Gene lists read by software from the paper's tables and supplementary files (Rummagene). Names were converted to human gene symbols, whatever the organism studied; row order is not kept.

Genes (8): CCND2, CD36, CYP19A1, FSHR, HSD3B1, LHCGR, PCNA, RPLP0
Column: EC-19-0011.nxml--Gene
Caption: qPCR was performed using SensiFAST SYBR No-ROX (Bioline, London, UK) with gene-specific primers (**Table 1**)  List of primers used for gene quantification by q-PCRCD36CYP19A1FSHRCCND2PCNALHCGRHSD3B1RPLP0

Paper: PMC6479201
